Source: Rummagene, which extracts columns of genes from supplementary tables. Genes are given as human symbols even where the study used another organism, and not in the table's order.

Genes (23): AKR1B10 AKR1C1 ALDH1A1 ATG4C BMP4 CCN2 CDKN1C EIF4B FDFT1 FGF20 GATM HMGCS1 IDI1 INSIG1 KREMEN2 LCK MSMO1 NREP PIP5K1B PPP1R2 RASA4B SQLE THRA
Column: oncotarget-07-11251-s002.xls-Sheet1-Unnamed_1
Caption: (≥ 1.5-fold change, p < 0.05) of functionally related gene groups are provided in **Supplementary Table S1**

Genes (21): AKR1B10 AKR1C1 ALDH1A1 BDKRB2 CCN2 CFTR EIF4B HMGCS1 HPN INSIG1 INSR IRS1 LCK NR2F1 PALM3 PCSK9 PPARG RHOU SQLE THRA UGT1A8
Column: oncotarget-07-11251-s002.xls-Sheet1-Unnamed_2
Caption: (≥ 1.5-fold change, p < 0.05) of functionally related gene groups are provided in **Supplementary Table S1**

Genes (19): ARHGAP18 BMP4 CFTR CYP51A1 FGF20 HMGCS1 IDI1 INSIG1 KLK7 LRP8 MSMO1 NR2F1 PCSK9 PLEKHG6 PPARG RGS2 THRA UGT1A6 UGT1A8
Column: oncotarget-07-11251-s002.xls-Sheet1-Unnamed_3
Caption: (≥ 1.5-fold change, p < 0.05) of functionally related gene groups are provided in **Supplementary Table S1**

Genes (19): ACSS2 AKR1B10 AKR1C3 BMP4 CFTR EMP2 FDFT1 GATM GJA1 HMGCS1 HTR2A IDI1 INPP5D IRS1 MSMO1 PCSK9 PPARG S100A4 UNC5CL
Column: oncotarget-07-11251-s002.xls-Sheet1-Unnamed_4
Caption: (≥ 1.5-fold change, p < 0.05) of functionally related gene groups are provided in **Supplementary Table S1**

Genes (17): AKR1C3 ARHGAP44 BST2 CHI3L1 CYP51A1 IDI1 INPP5D IRS1 LCK LRP8 MBIP OPRL1 PI4K2B PPARG RARG THRA TLE2
Column: oncotarget-07-11251-s002.xls-Sheet1-Unnamed_5
Caption: (≥ 1.5-fold change, p < 0.05) of functionally related gene groups are provided in **Supplementary Table S1**

Genes (16): AKR1C3 FDFT1 HMGCS1 INSR IRS1 MAP2K5 NOTUM PCSK9 PPARG RARG SCD SQLE ST8SIA6 UGT1A6 UGT1A8 VTN
Column: oncotarget-07-11251-s002.xls-Sheet1-Unnamed_6
Caption: (≥ 1.5-fold change, p < 0.05) of functionally related gene groups are provided in **Supplementary Table S1**

Genes (12): CPEB2 CXCL10 DHRS9 HDAC9 IL6R MAP1LC3B PEA15 SPRR2B SPRR2D SPRR2E SPRR2F SPRR3
Column: oncotarget-07-11251-s002.xls-Sheet1-Unnamed_7
Caption: (≥ 1.5-fold change, p < 0.05) of functionally related gene groups are provided in **Supplementary Table S1**

Genes (8): CPEB2 CXCL10 DHRS9 IL6R LAMC2 SPRR2B SPRR2F SPRR3
Column: oncotarget-07-11251-s002.xls-Sheet1-Unnamed_8
Caption: (≥ 1.5-fold change, p < 0.05) of functionally related gene groups are provided in **Supplementary Table S1**

Genes (5): FOSL1 KRT34 NRP1 SPRR2A UPP1
Column: oncotarget-07-11251-s002.xls-Sheet1-Unnamed_9
Caption: (≥ 1.5-fold change, p < 0.05) of functionally related gene groups are provided in **Supplementary Table S1**

Paper: PMC4905470
